Paper: PMC12102274
Source: Rummagene, which extracts columns of genes from supplementary tables. Genes are given as human symbols even where the study used another organism, and not in the table's order.

Column: 42003_2025_8148_MOESM5_ESM.xlsx-Fig3C-gene; 42003_2025_8148_MOESM6_ESM.xlsx-8_Broad_spectrum_antiviral_tar-Unnamed_0; 42003_2025_8148_MOESM6_ESM.xlsx-8_Broad_spectrum_antiviral_tar-Unnamed_1
Genes (39): NDUFA8, NDUFS1, CDIPT, SLC25A6, COX5B, NDUFA13, ATP5PB, SUCLG1, ATP5MG, UQCR10, RPN1, ALG1, RPN2, ALDH3A2, ATP5F1D, DPM3, MOGS, SLC25A3, ATP5F1A, PDHB, CYC1, NDUFS2, UQCRQ, SDHA, SLC25A10, DDOST, ATP5ME, ATP5PD, NDUFB9, SLC16A1, NDUFB10, ATP5F1C, UQCRH, NDUFS8, ATP5F1B, PKM, DPM1, NDUFA10, ETFA

Column: 42003_2025_8148_MOESM6_ESM.xlsx-5_Virus-host-interactions-Gene_ID
Genes (1678): SLC19A2, FADS2, CYP2A6, SRD5A1, ALG3, UCK1, PAFAH1B2, HS3ST5, ELOVL6, NPC1L1, ATP6V1G1, ATP8A1, KYAT3, SLC4A5, CDS2, ABCC2, SOAT2, PCBD1, B4GALT6, PC, ADCY3, ST6GALNAC2, NDUFV3, NDUFA10, NANP, ETNK1, ACAD8, GMPPB, NPR1, FUT1, ACACA, HAO2, ENO1, GPX7, B3GNT2, ATP5PO, COASY, HSD17B8, ALAD, SLC35D1, AZIN2, CA9, NUDT2, ATP1A2, MMAA, PIP5K1C, PYCR3, ADCY5, SLC22A13, ALDH2, CYP39A1, OLAH, NDUFB10, FMO5, SPR, ALDH1B1, ACYP1, ACSL4, NDUFA2, G6PD, RPL14, SLC6A8, COMTD1, ACSBG2, GAMT, SETD7, HYAL3, GMDS, HS3ST2, PLA2G2F, ABCC11, NEU1, CES2, SLC23A2, LPL, CLYBL, ENTPD1, SLC6A20, HADH, ALPG, DGKZ, HMGCS1, HIBCH, OAT, SLC18A1, PTDSS1, ADCY10, QPRT, PLA2G4B, SLC38A5, SLC4A4, SLC2A10, PRPS1L1, DGKH, DHFR, DAD1, PTGR3, CDA, SLC35C1, CDO1, GPAA1, LYZL1, PIP5K1B, PDE6A, CHKB, RBP4, ODC1, A4GALT, SLC5A7, SLC6A19, ENTPD5, SLC10A1, CYP4F11, RHAG, HS2ST1, ADH5, HS3ST3A1, GLS, PRDX1, RDH10, NDST4, CMA1, GALT, SLC40A1, IDH3B, SLC25A2, TPSD1, NME7, EXTL1, CYP4F12, NME3, GALNT11, FUT3, PIP4K2B, SLC4A9, ATP5MF, SLC2A11, MPST, NT5C3A, SLC7A10, SLC7A3, UGT1A10, PAFAH1B1, GYS1, ACOX3, PLD2, SDS, PPAT, CHST7, PLPP3, SPHK1, CHST12, MGST2, DMAC2L, ABCC3, SLC6A11, SULT1E1, DEGS2, ALG8, HS3ST3B1, ENPP7, GNPDA2, TDO2, COX7B, PLOD2, SLC2A5, ATP6V1B1, KHK, ATP6V0A1, SLC2A7, DPYS, ACAA2, ACSL1, GUCY2C, SLC2A2, SLC43A1, NMNAT3, SLC17A3, SLC35D2, NAA10, HEPH, GK2, EHMT1, SLC25A3, SLC7A6, AANAT, NDUFB5, ALDOB, SGPL1, EHMT2, CHST14, SLC5A12, SLC1A6, SLC15A3, MT-CO1, GPX5, CYP4V2, ADCY2, SLC29A3, ATP6V1G3, GBA1, B4GALNT1, TPI1, NADK2, AOC3, AGPAT4, PFKP, AACS, SLC13A2, SLC9A1, TPH2, SLC36A4, BCKDHA, FECH, SMS, SLC33A1, CUBN, PECR, GPT2, PAFAH1B3, GALNT12, TNNI3K, PIGM, ACP6, MDH1, PIGB, OGDH, HNMT, SLC9A7, THNSL1, IDI2, ACOT4, ACOT1, CTPS2, ATP6V1C2, ACOT2, SLC35A1, KYNU, MAN2C1, SLC14A1, RDH8, FOLR1, UGT1A6, NT5C, GCK, FCSK, ATP1B2, CRLS1, ATP6V0C, PDE6B, SLC52A3, GYS2, SLC5A10, MAN1A1, BTD, GPD1, SLC25A6, HAS3, GLO1, SLC43A2, PLA2G3, ACO2, PDE4B, TH, SLC22A5, ALOX15B, CPA6, PAPSS2, ALDH3B1, GPX2, ATP5F1A, GK, SLC25A12, GGPS1, SLC34A3, B3GNT3, NAPRT, NDUFS7, HK1, ADSS1, SLC24A1, SLC8A1, RDH13, DPM3, CEPT1, GDA, UGT2B17, SARDH, GPAT4, GMPR2, NDUFA5, LCT, B4GALT7, ADH1B, PGS1, FBP2, ABCC4, CHIA, SLC1A5, SLC29A2, ALG1, DGKD, KDSR, SLC7A5, PIGS, ACE2, AGXT2, DLD, PIGH, PIK3R2, BCKDHB, QDPR, BCO1, B3GNT7, NOS1, SLC1A1, ARG1, SLC12A6, MECR, ARSA, SLC16A7, SLC25A14, INPP5B, FTCD, UROD, AICDA, ATP6V0B, LDHB, LOXL2, ALG2, NT5C2, COMT, ABCD2, GPX3, NOS3, CYP4F22, GLDC, SLC26A6, FDPS, SLC12A2, HEXB, UGT2B4, SLC17A1, PLCL1, UQCRC1, ADH7, BHMT, SPHK2, BPGM, ACAD10, AKR1B1, CNDP1, SLC14A2, CLC, CYBRD1, PIGC, INPP4B, PLOD1, SLC17A8, SETDB2, AMY1A, SLC52A2, LDHC, SULT1A1, SLC36A2, SLCO1A2, SLC5A9, GMPPA, ST8SIA5, CYP8B1, SLC26A3, MGST1, HAGH, GCLC, DOT1L, PIK3C2B, SLC17A5, GPI, AMDHD2, HS6ST3, OTC, SLC17A2, GALNT1, ASNS, SLC25A27, GPD2, MAT2A, PDE7A, IDUA, SLC17A4, CYP19A1, SLC25A13, B3GALT4, TRDMT1, AK7, GYG1, GAA, DECR1, PDE4A, ENTPD6, SLC27A2, PMVK, CA2, SULT1A2, SMPD1, ACADS, SLC22A1, HAAO, UROC1, PMM1, ATP6V0E1, PGM1, HK2, ADSS2, SYNJ1, ABCC9, ENTPD8, NDUFS3, ETFB, SLCO1B3, HPRT1, RPN1, SLC15A1, AK4, RRM1, GUCY2F, VNN1, CHPF, PLA2G10, BCAT2, MVK, NDUFA11, SMPD2, PLCD4, ALDH3B2, ACO1, IMPA1, CAD, GYG2, PTGS2, ATP2B3, PLA2G5, COX7A1, MGAT1, MT-ND2, ST3GAL5, SLC25A17, CYP2C8, UQCRB, HPGDS, COX4I1, GATM, DPAGT1, UGP2, SLC2A4, KCNJ8, PLA2G2D, NPR2, GFUS, HPD, GUCA1A, CA12, ABCC1, NADSYN1, DCTD, PAH, SCARB1, CHSY1, GAD1, PDE9A, CA3, CSAD, CA4, ATP5ME, PCK1, ABCG8, ANPEP, GNPDA1, MTHFS, ATP5PD, NDUFB4, DLAT, COX6B2, NDUFS2, MOXD1, NT5E, SLC5A2, HSD3B1, STARD3, PNPLA3, NLN, CYP27B1, SLC24A3, SDHB, B4GALT3, SUCLG2, COQ7, FADS1, SLC25A21, SLC25A1, SLC12A5, MPI, ENPP3, ACOT6, IP6K3, ECHS1, GALNT5, CHST1, MPO, ATP5MC3, GGT1, ABAT, SLC6A7, PIGU, PISD, NDUFB3, GGTLC1, LRP1, MT-ND1, HK3, FBP1, UPP2, FTL, MOGAT2, COXFA4, LIPF, AHCYL2, NME1, CYP11A1, PLCB3, LDHD, SRM, NME4, RDH14, NAMPT, SLC38A2, PTGDS, TPP1, GSS, SLC4A2, OCRL, FUCA1, CYP2F1, GPX1, HMGCL, INPPL1, TYMS, PIGG, ACAT1, IREB2, MAN1C1, HS6ST2, GALC, SLC16A3, HEXA, MGAT4B, DECR2, DPYSL2, NEU4, LRAT, PYGL, CYP17A1, ITPKA, ALDH1L2, PIGZ, INPP5D, MIOX, PLA2G4E, ABO, UGT1A3, BHMT2, DHCR24, CPT1A, GCAT, ST6GALNAC5, PRODH, IP6K1, ACOT7, ENTPD3, GCLM, NDUFC2, SLC3A1, AMY1B, CRAT, SLC7A9, UQCRFS1, ME2, TXNRD1, SLC18A2, MGST3, PAOX, CYP2A13, ACMSD, PIPOX, HAS1, LHPP, GCSH, PGLS, SLC15A4, FUT8, DGUOK, SLC25A20, NDUFS6, NAGS, GPAT2, ALDH3A2, ATP5PB, UQCRC2, PYCR1, ST8SIA1, ADA, FMO3, DGKI, CHST13, PHGDH, ATP5F1D, ACOT8, PPOX, PANK1, ALG5, PLCB1, DUOX2, HS6ST1, SHMT1, GLUD1, ADHFE1, TPH1, GSTM1, CHAT, NEU2, SLC8A2, PNPO, NDUFA12, SLC25A18, GAD2, GPX6, HIBADH, ENO3, AKR1C1, ALAS2, SLC13A5, CYP21A2, CPT2, SPTLC3, MOGS, ABCB4, SLC25A11, ACLY, ATP1A3, PTPMT1, SLC25A4, PDE1C, DPEP1, PCBD2, PGK1, AMPD1, PIGT, NMNAT2, PLA2G6, PDE11A, C1GALT1, SLC1A7, GALK2, SHMT2, ARG2, NDUFB7, PIGN, ENPP1, G6PC2, UST, GNPAT, UQCRQ, CTH, CYP7B1, AKR1C4, NDUFB1, PIK3CB, SC5D, HCST, ALDOC, LPO, BLVRB, PAPSS1, SAT1, ALAS1, GMPR, SLC9A4, FMO1, MDH2, PDE4D, PGD, PGP, UCK2, B3GNT8, MTHFD2L, DGAT1, GFPT2, CHSY3, ETNK2, AHCY, CYP3A7, NDUFA3, GNMT, CHKA, EHHADH, ALDH1L1, CYP4F2, ASPA, MTR, TPO, SLC25A10, ELOVL5, PSAT1, ACADSB, ATP6V1H, GSTZ1, ALDH6A1, CHIT1, PEMT, UGT1A7, PFAS, P4HA2, IDO1, ACSS2, B3GNT4, SLC2A8, B4GAT1, CPS1, MVD, LDHAL6A, SLC6A6, CLTRN, TMLHE, MAT2B, ENTPD2, ECHDC2, PNLIPRP1, ATP1B3, SLC6A1, HSD17B2, FMO4, AQP2, LDHAL6B, PRODH2, PTGS1, ADSL, PDE6G, GANC, TKT, XYLB, AADAC, PRPS1, HAL, MTMR1, ECI2, HKDC1, UGT2B11, UQCRH, MLYCD, ATIC, CA5A, ACAT2, PIGX, CTPS1, COX5A, GK3, DPYD, APRT, PTGES2, INPP5J, MANSC1, SLC5A11, NDUFB11, GUK1, ATP4B, TGDS, CHST3, PEPD, AK1, CYC1, UAP1, CMPK1, RPIA, DMGDH, CDS1, RDH11, ADCY9, PRPS2, SLC27A3, UMPS, ACADL, IVD, HMGCS2, UCP1, AGXT, SLC32A1, CH25H, RDH12, ST6GAL1, GMPS, PIGW, PIK3R5, CHST6, NDUFA13, INMT, SPTLC2, SLC5A5, CSGALNACT2, DUT, ACE, MT-CO2, FOLR3, CSGALNACT1, GLA, MGAM, ABCC5, SLC7A11, CA13, NDUFC1, PNMT, B3GNT6, CERT1, SOD1, COX7A2L, GNE, MIP, SLC25A16, ADCY8, HLCS, EXTL2, SLC46A1, CHPF2, SEPHS1, SLC3A2, ISYNA1, XYLT1, LRP2, PLCE1, LCAT, GGT5, AMY1C, RWDD2A, ACY3, ETFA, CYP24A1, B3GALT5, ALDH1A2, SDHC, SLC16A2, PRDX2, PFKM, UROS, PTGES, PCYT1A, SOD3, NDUFAB1, DAO, TPK1, PIK3R1, POR, PIK3C2G, AGPAT1, ALG10, SLC38A3, PPCDC, RRM2B, CP, CYP2A7, RPN2, CA1, ATP1B4, CYP2S1, SLC4A3, HAS2, CYP11B1, EXT2, MGAT4A, MT-CO3, SOAT1, GLRX, RBP1, ALPP, CYP7A1, COX6A1, ADO, AOC2, MCCC2, MBOAT2, ALDH4A1, DTYMK, ALPI, HS3ST6, B3GAT1, SPTLC1, CYP3A4, GALNT6, ABCA1, ME1, UQCR11, ALDH1A3, NAGLU, UGT2B10, ECH1, PIGO, ALDH1A1, NAGK, SLC6A3, GPX4, GLUD2, DCK, MAN1A2, PIGL, CA6, CYP51A1, EPHX1, PLCB2, LIPC, PHEX, GALNT10, SLC30A1, SLC16A10, TKTL2, CS, TREH, HADHA, SLC25A19, ELOVL2, CA5B, OGA, TYRP1, PHYH, CYP4F8, SLC6A13, ATP2B1, SLC37A1, UXS1, FH, AGPAT5, SLC19A3, AKR7A2, GCDH, IDH2, NAGA, ATP6V1C1, ABCC8, AKR1A1, XDH, PIKFYVE, COX6A2, ACY1, IMPA2, P4HA1, SLC38A1, RBP2, NSDHL, SLC34A1, PLA2G12A, ATP5MC1, PRDX6, FTMT, PDE8A, PLCXD2, ATP6V0D2, EBP, FABP1, INPP5A, ST3GAL4, UPB1, MTHFR, TRHDE, MTMR2, CNP, SLC5A8, SULT2A1, UGCG, DGKA, GLS2, ASL, DPYSL3, PAFAH2, ATP6V1A, GUCY1B1, RDH5, DERA, NME2, KL, SLC6A5, PLPP2, ADK, QTGAL, SLC26A9, G6PC1, NNT, ACSBG1, MT-CYB, DCTPP1, ALDOA, SLC6A12, AQP1, SLC27A4, SLC8A3, NT5M, DNMT1, DDO, CPT1B, PDE8B, GOT2, TM7SF2, AK2, KMT2C, TAT, H6PD, MSMO1, KYAT1, NDUFB9, MTHFD1L, SLC2A3, GALNT4, B3GALNT1, ALG6, CYP3A43, SLC6A2, UEVLD, UGT8, RFK, NDUFS8, LIPA, NME6, LDHA, SLC12A1, PDE4C, CYP1B1, TXNRD3, GUCY1A1, GALNT14, MTHFD2, SMPD3, SLCO3A1, MIA3, CYP2C18, PLA2G4A, BBOX1, ACYP2, PCCA, BCAT1, CPA5, ALDH3A1, SLC25A22, PIP4K2A, SMPD4, SLC5A1, ALPL, SQLE, ALOX15, HDC, PGM2, SUCLG1, GAPDHS, UAP1L1, ATP5MC2, PLCH2, OXCT1, MTHFD1, ESD, SLC34A2, COX4I2, B3GAT3, CPA2, NDUFB2, VNN2, PLCZ1, MT-ND4, IDS, ATP6V1F, ELOVL1, KMO, PANK3, SLC28A2, SLC12A3, NDUFV2, SLC2A1, ACHE, ETFDH, SLC4A8, OPLAH, SI, PIK3CD, NDST2, ITPA, ACAD9, ASS1, SLC16A1, SLC36A1, NMRK1, CNDP2, PCK2, SLC13A3, IDH1, GAL3ST1, GCNT1, ACSM1, TPSB2, AMPD3, PHOSPHO1, PIGQ, AMT, PYGB, THTPA, SLC12A4, GOT1, TPSAB1, BDH1, PLCH1, COX7A2, ETHE1, COX6C, CYP2C9, ACP2, ALDH7A1, HSD17B10, PLCD3, PDE3A, KMT5A, SLC13A4, AMY2A, HSD11B2, MGAT3, BPNT1, PKLR, CPOX, TUSC3, COX7C, ACSL5, EPHX2, ATP1A1, CKM, ACP1, ATP6V1B2, NDUFB6, NUDT5, CARNS1, SLCO2B1, SDSL, SLC16A8, AMDHD1, NADK, SLC19A1, ACP5, PLCB4, PTGIS, PLPBP, DOLPP1, FTH1, CPA1, SUOX, GALNT15, SLC1A3, EPX, HAGHL, NT5C1B, TCIRG1, PIK3C3, GART, GLRX2, ADCY1, CAT, ST6GALNAC3, SLC26A2, CYP27A1, PGAM1, ABCD1, HSD17B1, SLC28A1, SLC25A5, CYP1A2, FOLR2, FMO2, ALDH18A1, DHRS4, ATP5F1B, MAOA, DEGS1, SLC22A10, SLCO4A1, AK5, MT-ND6, HGD, PFKL, ATP6V0A2, ELOVL4, RPE, SLC28A3, GLYAT, HAO1, MT-ND4L, SLC12A7, SOD2, GBA3, ACSS1, ASRGL1, SLC35B2, SLC26A11, PKM, ST6GALNAC1, FUT9, PLPP1, HSD3B2, IDH3A, ECI1, ATP6V1G2, FAH, MCEE, NANS, MGAT2, AQP4, GUSB, CYP1A1, TBXAS1, PDHB, ADCY7, SEPHS2, PGK2, SLC11A1, PLCG1, AQP8, DCXR, SLC7A7, GAPDH, CROT, PLA2G7, NDUFV1, MGLL, TYR, PIGV, IDH3G, SLC27A6, CYP4Z1, SLC5A6, PPT1, ST6GALNAC6, AMY2B, SLCO1B1, HMOX2, PCCB, GALNT13, PLD1, CANT1, SLC7A8, SGPP1, ACOX1, DGKE, PIK3CA, GCNT2, PDHA2, PFKFB2, FDFT1, SLC26A8, PDXK, ATP4A, SLC27A5, UCP2, ACADVL, PMM2, ADH4, MDH1B, SLC17A7, EXT1, CHPT1, PIK3CG, MAT1A, AGA, GNPNAT1, PIP5K1A, P4HB, SLC26A1, SLC9A8, IP6K2, RRM2, ATP6V1D, MANBA, SLC4A1, UGT1A8, ATP1B1, HS3ST4, DBT, NUDT9, SLC27A1, PI4K2A, AGL, SGMS1, DLST, SLC13A1, NDUFA8, DDOST, PNLIPRP2, ATP5MGL, SLC1A2, HACL1, HSD17B3, ACACB, ACP3, GC, GNS, SLC35A2, PDE5A, DGAT2, COX8A, HMGCR, PTDSS2, NDUFS4, PLA2G2A, GFPT1, ANAPC11, SLC10A2, SLC22A4, AOX1, ENGASE, UGDH, BAAT, ALOX12, SLC6A4, AK3, NDUFB8, GSR, PANK4, SGSH, SLC1A4, PGAP1, UGT2B28, ACAD11, PYGM, SCLY, PDHX, SCP2, CA14, CYP26B1, LAP3, DGKG, NDUFA6, CKMT1B, SULT2B1, PIP4K2C, CERK, ATP2B4, GUCY1A2, ACOX2, DHCR7, B4GALT1, DNMT3B, ASAH1, PPA2, SLC24A2, CYP4B1, SYNJ2, SULT4A1, SLC5A3, AFMID, MGAT5, AMPD2, GALNT9, PDE2A, SRD5A2, SCD, GALNT2, CHDH, CYP2B6, LGSN, SLC6A14, EXTL3, PANK2, ENTPD4, CEL, CYP4X1, PFKFB1, IDO2, LALBA, GPAT3, ME3, XYLT2, ACSL6, B3GAT2, HMOX1, TK1, ENO2, DBH, CKB, ITPKC, ATP10A, SDR16C5, PTGES3, SLC22A2, COQ3, PPCS, SLC29A1, GGT7, SLC20A1, PIK3R3, SLCO1C1, PI4KB, ADH6, A4GNT, UGT2B7, CYP3A5, ATP5PF, B3GNT5, GUCY2D, SGPP2, TST, UQCR10, PTS, PTEN, ABCG5, AOC1, NMNAT1, UGT1A1, NDST1, B4GALT5, GLUL, SUCLA2, AGMAT, PLCG2, ACOT12, SLC9A3, UGT2B15, CBR1, SLC4A7, UGT1A9, DNMT3A, DHODH, PGGHG, B4GALT2, ACSS3, PLCD1, PIGF, GALE, ARSB, HS3ST1, ATP6V0D1, GLCE, PRDX3, MT-ND5, ATP5MG, ATP2B2, PGM3, SAT2, ACAA1, DCT, MTMR3, PDE6D, SLC15A2, GGH, LGALS13, MTAP, HSD3B7, ABCB11, ATP5F1E, COQ2, SLC25A15, PLA2G1B, MOGAT1, UGT1A4, HSD17B7, CINP, FLAD1, ACADM, MMUT, PDE6C, AMACR, ABCD3, CDIPT, SETDB1, SLC22A7, LTC4S, AGPAT3, GLB1, DBI, FPGS, PI4KA, SDHA, MT-ND3, SLCO2A1, CYB5D1, AGPAT2, HMBS, PGAM2, CHST4, LTA4H, RBKS, TXNRD2, PDE6H, GCNT4, AASS, CYP2C19, TPTE2, PCYT1B, SUV39H1, GALNT7, NDUFA7, CHST11, ATP5F1C, GGCT, CYP4A11, ADH1C, PDE7B, PNPLA4, ST3GAL2, PIGK, RENBP, CKMT1A, ST3GAL1, CYP2J2, IDI1, ATP6V0A4, COX7B2, SLC6A9, PFKFB4, AKR1D1, SLC4A10, ETNPPL, MAN2A2, FPGT, GGTLC2, HADHB, PPT2, DGKQ, SLC9A5, COQ6, CBS, NIT2, PDE1A, SLC26A7, KCNJ11, ST3GAL3, CHST5, CYP2E1, ATP6V1E1, PDXP, IPMK, GCNT3, NDUFS5, TKTL1, PDHA1, CYP26A1, OXSM, STRA6, GALNS, IMPDH2, ALDH5A1, ASMT, NDUFS1, PDE1B, MAN2B1, HSD11B1, GBGT1, ASPG, CPT1C, ALOX12B, GALNT8, DGKB, MAN2A1, RDH16, COX6B1, LIPG, NDST3, PDE10A, ADCY4, DUOX1, RHBG, SLC35A3, NOS2, SULT1A3, PFKFB3, SLC7A2, PPA1, SLC35B4, IMPDH1, BLVRA, PNLIP, UGT1A5, DPM2, SLC37A4, GGT6, NNMT, CTSA, CA7, INPP5E, ADCY6, ITPKB, PDE3B, COX5B, SLC20A2, GALNT3, AADAT, SLC26A4, ATP1A4, AHCYL1, SLC11A2, HSD17B4, NDUFA9, GBE1, SLC18A3, UPP1, CYP4F3, MCCC1, INPP4A, NUDT12, PSPH, PCYT2, MAN1B1, MAOB, CD38, AUH, SLC38A4, HIRIP3, GPT, SLC23A1, AQP5, SLC2A13, TK2, DPM1, ALOX5, FUCA2, SORD, NDUFA1, CBR3, UCKL1, DDC, UCP3, B3GALT6, CMPK2, LSS, TALDO1, SLC17A6, HMGCLL1, SLC22A3, PNP, INPP1, ENPP2, FASN, SLC52A1, ALG12, GALK1, PIGA, GSTK1, MCAT, ALDH9A1, SUV39H2, CMAS, CYP2D6, PLOD3, TYMP, SLC25A26, SLC9A2, G6PC3, ADH1A, CYP11B2, AMD1, GCH1, AQP9, SLC7A1, PYCR2, GRHPR, ACSL3, STS, ATP6V1E2, PLA2G2E, NT5C1B-RDH14, CKMT2, CHST2, NSF, PIK3C2A, PIGP, GPAM, COX8C, SDHD, OXCT2, SLC24A4, ST3GAL6

Column: 42003_2025_8148_MOESM6_ESM.xlsx-6_High_confidence_tier-1_and_t-SARS-CoV-2_BALF1
Genes (118): ATP5F1D, GOT1, ENTPD4, NDUFS8, NDUFS5, NDUFA13, NDUFA3, UGP2, COX6C, NDUFS3, ATP5PB, OGDH, NDUFV1, MT-CO2, COX5A, NDUFC2, MT-ND4L, MT-ND6, COX8C, MT-ND3, UQCRC2, SLC29A2, UQCRH, SDHA, COX7B2, COX6B2, SLC25A3, NDUFA7, UQCR11, UQCRB, NDUFA12, UQCRQ, ATP5MF, NDUFA2, MT-CO3, NDUFA6, COX4I1, FH, NDUFB7, NDUFV2, NDUFS4, COX5B, ATP5F1A, NDUFC1, MT-ND1, NDUFS1, AQP8, ATP5MG, MT-ND4, COX6B1, ATP5F1B, NDUFAB1, NDUFS7, COX6A1, NDUFA8, COX7A1, DLST, NDUFV3, ETFB, NDUFA10, COX7B, MT-ND2, TALDO1, NSF, GNPNAT1, IDH2, ETFA, NDUFB4, COX6A2, NDUFB3, COX7A2, NDUFA5, COXFA4, TUSC3, NDUFS6, MT-CO1, NDUFA1, SUCLA2, NDUFB5, SDHC, COX7A2L, ATP5PD, UQCRFS1, NDUFB1, CTH, ATP5PF, ATP5F1C, ATP5F1E, ATP5ME, SDHD, DLD, UQCR10, NDUFB10, NDUFA9, COX8A, PGM3, MT-CYB, NDUFB2, SLC25A10, NDUFA11, CS, NDUFB6, SLC35D2, ACLY, COX7C, SUCLG1, PDHX, SLC27A1, COX4I2, RPE, CYC1, SLC25A1, NDUFS2, MT-ND5, NDUFB8, NDUFB9, SDHB, UQCRC1

Column: 42003_2025_8148_MOESM6_ESM.xlsx-6_High_confidence_tier-1_and_t-Unnamed_1
Genes (66): PNP, SLC25A16, ANPEP, SLC43A1, GOT2, GGPS1, RRM2B, GPI, GAMT, COQ3, SLC7A5, CERT1, GATM, COQ7, SLC7A6, RPIA, RRM1, HMGCS2, TH, SLC16A1, UGCG, SLC38A3, GMDS, MVK, PKLR, HPRT1, SLC35C1, SLC27A5, SLC1A5, ASNS, AK5, GALT, SLC28A3, GMPS, SLC6A8, SLC7A9, B3GNT5, ASL, COQ6, SLC16A10, PAH, PPA2, SLC38A5, CAT, CMPK1, SLC35A2, DDC, ALDH4A1, SLC6A7, COQ2, SLCO1A2, SLC25A26, SLC6A14, GUK1, DGUOK, FADS2, GFUS, HMGCR, MVD, ACSL1, AGXT, ASS1, PMVK, PCBD1, RRM2, SLC37A4

Column: 42003_2025_8148_MOESM6_ESM.xlsx-6_High_confidence_tier-1_and_t-SARS-CoV-2_BALF2
Genes (111): DLD, NDUFB8, NDUFS8, COX7A2, NDUFS1, COX6A1, SDHA, COX7A1, NDUFV2, NDUFA11, FH, SLC25A1, NDUFS6, PDHX, COX4I2, ATP5F1B, NDUFA5, COX8A, UQCRFS1, SLC27A5, MT-ND1, ATP5F1E, SLC29A2, NDUFA8, COXFA4, MT-CO1, NDUFB9, GOT2, NDUFB5, OGDH, GOT1, UQCRB, COX6A2, NDUFC1, COX7B2, COX8C, ATP5F1C, SLC25A16, NDUFA12, ETFA, NDUFB3, MT-ND3, SDHD, NDUFA10, ETFB, UQCR11, NDUFA7, NDUFA9, SLC25A3, COX7A2L, COX7C, UQCRH, NDUFC2, NDUFS2, NDUFAB1, MT-ND4L, NDUFA2, NDUFA1, ATP5PF, SLC25A10, COX5A, UQCRC1, NDUFV1, TUSC3, MT-ND2, UQCRQ, UQCR10, SUCLA2, MT-ND4, NDUFS3, NSF, NDUFB1, AQP8, NDUFA13, NDUFA6, ATP5PB, SDHB, MT-ND5, ATP5ME, NDUFB7, NDUFB10, SUCLG1, DLST, CYC1, NDUFS4, COX7B, MT-ND6, ATP5MF, NDUFS5, MT-CO2, COX6C, ATP5MG, NDUFS7, HMGCS2, NDUFB4, COX6B1, MT-CO3, MT-CYB, NDUFA3, UQCRC2, ATP5PD, COX4I1, CS, COX6B2, NDUFB6, NDUFV3, COX5B, ATP5F1A, NDUFB2, SDHC, ATP5F1D

Column: 42003_2025_8148_MOESM6_ESM.xlsx-6_High_confidence_tier-1_and_t-Unnamed_3
Genes (54): GGPS1, ALDH4A1, HMGCR, GMPS, ANPEP, AK5, SLC38A5, PNP, CMPK1, PMVK, GPI, SLC25A26, DGUOK, RRM2B, HPRT1, SLC28A3, SLC43A1, MVD, COQ7, SLC37A4, RRM1, RPIA, SLC7A9, COQ2, SLC16A10, SLC38A3, RRM2, PPA2, SLC6A14, TALDO1, GATM, TH, PCBD1, SLC27A1, SLC7A6, AGXT, ACSL1, PGM3, OAT, MVK, CTH, RPE, IDH2, GUK1, SLC6A7, ACLY, SLC6A8, GAMT, COQ6, SLC7A5, COQ3, PKLR, PAH, FADS2

Column: 42003_2025_8148_MOESM6_ESM.xlsx-6_High_confidence_tier-1_and_t-SARS-CoV-2_CALU3
Genes (121): NDUFB7, SLC25A19, ATP5F1E, NDUFS5, SLC34A3, ATP5F1A, NDUFB8, NDUFC2, SLC25A16, MT-ND3, NDUFB6, ETFA, COX5B, MT-ND4, NSF, ATP5F1C, GOT1, COX6B1, NDUFS1, MT-ND1, COX7B2, MT-ND4L, NDUFB10, DLST, COX8A, NDUFS3, NDUFS4, COX7A1, NDUFS8, NDUFA3, SLC25A3, COX7C, COX7A2L, NDUFC1, COX8C, NDUFB2, NDUFV2, PPA2, NDUFB5, NDUFAB1, SDHA, COXFA4, CYC1, COX6A1, ATP5ME, NDUFA10, NDUFB4, ATP5PB, UQCRC1, FH, MT-CO1, ATP5MF, SLC25A20, ACSL1, NDUFA6, ATP5F1D, PDHX, SDHC, UQCRB, MT-ND2, TALDO1, UQCR11, UQCRQ, NDUFA7, SLC27A5, NDUFA5, ATP5MG, COX5A, COX4I1, NDUFA2, NDUFS2, NDUFV3, ETFB, SDHB, ATP5F1B, DLD, CPT2, COX6A2, ACLY, COX6B2, UQCRC2, NDUFA1, NDUFA8, HMGCS2, SDHD, NDUFB3, NDUFA11, UQCRH, ATP5PF, COX4I2, SLC25A10, MT-ND5, NDUFA12, NDUFA13, MT-CO3, NDUFS7, NDUFA9, COX7A2, UQCRFS1, COX6C, ATP5PD, OGDH, AQP8, NDUFV1, PNP, NDUFB9, IDH2, NDUFS6, SLC25A26, TUSC3, RPIA, SLC25A1, SLC29A2, MT-ND6, COX7B, MT-CO2, NDUFB1, RPE, SUCLG1, MT-CYB, UQCR10

Column: 42003_2025_8148_MOESM6_ESM.xlsx-6_High_confidence_tier-1_and_t-Unnamed_5
Genes (61): AGXT, GMPS, SLC3A1, GUK1, DHCR24, DBI, SLC6A8, MVK, PKLR, SLC6A20, SLC7A9, AK5, GGPS1, RRM1, SLC28A3, SLC25A2, SLC16A10, SLC37A4, RRM2, GATM, COQ2, ARG2, GAMT, ENTPD4, SLC1A5, PGM3, COQ3, SLC6A14, CTH, GPI, UGP2, CS, CAT, PMVK, CMPK1, ANPEP, SLC5A1, SLC43A1, DGUOK, SLC16A1, GNPNAT1, COQ6, ACACA, SLC7A6, AQP9, IDH1, NNT, HMGCR, SLC6A7, MVD, SLC38A3, COQ7, RRM2B, OAT, SLC38A5, ALDH4A1, GOT2, SLC35D2, SLC15A1, SLC7A5, CLTRN

Column: 42003_2025_8148_MOESM6_ESM.xlsx-6_High_confidence_tier-1_and_t-SARS-CoV-2_scH1299
Genes (109): MT-ND4L, AQP8, COX7B, COX7A2, NDUFB3, MT-ND3, UQCRFS1, UQCRC1, ATP5F1C, MT-CO3, SLC29A2, COX7B2, COX8C, MT-ND5, MT-CYB, ATP5ME, NDUFS2, NDUFA6, DLD, TUSC3, NDUFB4, NDUFA5, GOT1, UQCRB, NDUFA13, ATP5PF, SDHA, NDUFAB1, COX5A, SLC25A3, NDUFV1, NDUFB7, NDUFA7, ACLY, ATP5PB, NDUFA8, NDUFC1, ETFB, SLC25A16, NDUFA1, HMGCS2, MT-ND6, NDUFS1, SLC25A10, SLC25A1, NDUFS5, MT-ND2, NDUFA11, MT-CO1, NDUFA2, NSF, ATP5F1D, ATP5MG, COXFA4, NDUFS8, MT-ND1, NDUFB10, CYC1, UQCRH, ATP5F1B, FH, NDUFC2, NDUFB1, ATP5F1A, COX8A, OGDH, NDUFS7, UQCR11, DLST, SDHD, COX6B1, SDHB, NDUFA10, COX6C, COX7A2L, ATP5MF, NDUFS6, UQCRQ, COX4I1, NDUFB9, COX6A2, SDHC, MT-CO2, NDUFB2, NDUFS4, NDUFA9, NDUFB6, NDUFB5, NDUFV2, SUCLG1, PDHX, ETFA, UQCR10, NDUFA12, NDUFB8, ATP5PD, COX7A1, NDUFS3, COX5B, COX4I2, COX7C, NDUFV3, UQCRC2, NDUFA3, COX6A1, MT-ND4, ATP5F1E, CS, COX6B2

Column: 42003_2025_8148_MOESM6_ESM.xlsx-6_High_confidence_tier-1_and_t-Unnamed_7
Genes (56): SLC25A26, RRM1, MVK, SLC6A8, SLC7A5, MVD, GAMT, AK5, ASNS, ACSL1, RPE, PMVK, ANPEP, CMPK1, COQ2, SLC28A3, ALDH4A1, HPRT1, GATM, SLC38A5, CTH, PPA2, SLC16A10, SLC1A5, DTYMK, HMGCR, TALDO1, SLC15A1, SLC25A19, PNP, IDH2, COQ7, SLC7A9, SLC6A7, RPIA, NT5E, OAT, SLC25A6, GMPS, GPI, SLC6A14, SLC27A5, AGXT, RRM2B, SLC7A6, GUK1, GGPS1, COQ3, PKLR, DGUOK, SLC27A1, COQ6, SLC38A3, FADS2, SLC43A1, RRM2

Column: 42003_2025_8148_MOESM6_ESM.xlsx-6_High_confidence_tier-1_and_t-Influenza_A
Genes (108): MT-ND5, MT-CO3, COX6B1, GAMT, COX4I2, ATP5F1B, NDUFA2, MT-CYB, NDUFB2, MT-ND2, COX6A2, SDHB, UQCRC2, COX7C, NDUFA5, SLC25A3, UQCR11, ATP5F1D, MT-CO1, UQCRB, NDUFA7, COX7B, ATP5F1C, ATP5PB, MT-CO2, OGDH, SLC25A16, ATP5F1A, MT-ND4L, MT-ND1, NDUFC2, UQCR10, DLST, ETFA, NDUFS2, NDUFS4, COX6A1, SLC29A2, NDUFA9, SDHA, ETFB, NDUFV1, UQCRFS1, NDUFA3, NDUFV2, NDUFA6, MT-ND3, COX6B2, ATP5F1E, NDUFB4, NDUFB1, COXFA4, COX5B, NDUFS7, NDUFB10, NSF, HMGCS2, COX7A1, NDUFS8, COX4I1, NDUFS1, COX8A, PDHX, NDUFS5, UQCRC1, NDUFB3, NDUFB5, FH, COX6C, NDUFS6, MT-ND6, COX7A2, GATM, NDUFB9, NDUFAB1, NDUFB6, CYC1, COX5A, UQCRQ, ATP5PD, NDUFC1, AQP8, NDUFS3, COX8C, COX7A2L, MT-ND4, SLC38A3, SDHC, NDUFA13, UQCRH, DLD, ATP5MF, ATP5MG, NDUFA11, NDUFB7, NDUFA8, TUSC3, NDUFA10, NDUFA12, NDUFV3, COX7B2, SLC25A10, ATP5PF, SDHD, GOT1, NDUFB8, ATP5ME, NDUFA1

Column: 42003_2025_8148_MOESM6_ESM.xlsx-6_High_confidence_tier-1_and_t-Unnamed_9
Genes (54): SLCO1A2, IDH2, SLC7A5, SLC43A1, RRM1, SLC37A4, PGM2, TH, PAH, AK5, SLC38A5, SLC28A3, PGM3, PKM, CMPK1, SLC25A1, ALDH4A1, RRM2, PPA2, DGUOK, PCBD1, SLC16A10, SLC6A7, GOT2, ANPEP, AGXT, HMGCR, SLC6A14, SLC27A5, TALDO1, GPI, RRM2B, MVK, PNP, GUK1, SLC7A6, SLC1A5, PMVK, CTH, CAT, PKLR, CLTRN, SLC6A8, DCK, ACLY, HPRT1, SLC7A9, DERA, GMPS, MVD, GGPS1, RPE, OAT, SLC6A20

Column: 42003_2025_8148_MOESM6_ESM.xlsx-6_High_confidence_tier-1_and_t-Dengue
Genes (115): SDHA, NDUFS6, NDUFS5, NDUFA10, UQCRFS1, IDH3A, NDUFA7, UGP2, NDUFA8, ATP5PD, ATP5F1A, NDUFB2, COX5A, ATP5MG, ETFB, NDUFA13, NDUFB3, UQCR11, NDUFB6, SLC27A5, CYC1, NDUFS2, SLC29A2, SUCLG1, MT-CO2, NDUFA12, NDUFV3, ATP5PF, COX6A2, DLST, NDUFA11, NDUFB8, NDUFS7, MT-ND4, ATP5MF, NDUFA9, COX8A, COX4I1, COX5B, ETFA, CS, NDUFB4, NDUFC1, COX7A2L, COX6B1, PPA2, NDUFB5, NDUFS3, COX7A2, ATP5ME, COX7B2, COX6A1, COX7A1, SUCLA2, NDUFC2, COX6C, NDUFA6, NDUFA1, MT-CYB, MT-CO3, MT-ND6, PGM3, COXFA4, SLC37A4, SDHB, NDUFV2, TUSC3, NDUFS4, UQCRQ, NDUFV1, SLC25A16, MT-ND2, UQCRB, MT-ND3, COX7C, MT-ND5, COX8C, MT-ND4L, MT-CO1, UQCRH, DBI, ATP5F1E, NDUFB9, NDUFB10, AQP8, UQCRC2, SDHC, NDUFA2, ATP5F1D, SLC25A3, SDHD, OGDH, UQCRC1, MT-ND1, NDUFA5, PDHX, NDUFA3, NDUFS1, NDUFAB1, COX4I2, UQCR10, NDUFB1, IDH3G, FH, NDUFS8, COX6B2, ATP5F1C, COX7B, IDH3B, ATP5PB, NSF, ATP5F1B, DLD, NDUFB7, HMGCS2

Column: 42003_2025_8148_MOESM6_ESM.xlsx-6_High_confidence_tier-1_and_t-Unnamed_11
Genes (58): GUK1, SUCLG2, TALDO1, PKLR, RPE, CAT, OAT, SLC7A5, SLC38A3, CTH, HSD17B4, MVD, SLC25A10, ANPEP, SLC28A3, AK5, SLC38A5, SLC43A1, DGUOK, SLC7A6, IDH2, SLC25A1, ACLY, HMGCR, PNP, SLC25A26, GPI, GOT1, COQ7, SLC16A10, GATM, CMPK1, SLC6A7, RPIA, SLC25A19, RRM2B, RRM1, GGPS1, SLC6A8, SLC29A1, AGXT, SLC35D2, ENTPD4, MVK, HPRT1, RRM2, SLC7A9, COQ6, PMVK, SLC25A6, COQ2, SLCO1A2, SLC6A14, ALDH4A1, GAMT, GMPS, COQ3, GOT2

Column: 42003_2025_8148_MOESM6_ESM.xlsx-7_Frequency_of_tier-1_targets-Gene_ID
Genes (638): FUT1, MT-ND3, SLC11A2, SLC43A2, MGAT2, BCAT1, NDUFA8, STS, ACADM, SLC28A3, HPD, SLC35B2, UMPS, ECHDC2, ST6GAL1, HMGCS2, SLC13A5, SLC35A1, PLA2G7, ETFA, MTAP, AFMID, GGCT, MTHFD1, PTEN, PCYT2, PNP, SLC6A12, VNN1, COXFA4, ASAH1, ST3GAL6, ALG8, SLC27A5, SLC7A10, DPM3, NDUFS6, NDUFV1, DUT, SLC25A1, COMTD1, CERT1, SPTLC3, NDUFA10, AK3, ALG6, SLC7A5, ALDH1L1, CYP27A1, NAMPT, NDUFAB1, RPN2, RRM2B, SPTLC1, CYP27B1, FAH, ETNPPL, ALAD, GALNS, SLC43A1, ATP5F1A, CYP11A1, NIT2, SLC2A1, SMPD2, ACOX2, MAN1C1, ACADSB, DBT, SLC5A3, MT-ND2, DECR1, CD38, ADA, DCTD, GNMT, ALG10, SLC25A19, ALDH4A1, ALDH7A1, DCTPP1, NDUFB4, HADH, GALE, NANS, TYMS, AGXT, VNN2, AICDA, GGPS1, XYLB, ESD, GBA1, ASPG, AKR1A1, COQ2, GOT1, SLC5A11, HMGCL, GSS, CDO1, LIPC, GMDS, ST8SIA5, OTC, MMUT, MCCC1, PPCDC, ATP6V1H, NDUFA13, TUSC3, HPRT1, ARSA, ATP5F1B, SORD, ATP6V0C, SLC22A5, NT5M, PLCB1, ALDH18A1, SLC35C1, HAAO, CRAT, NDUFS1, COX7B2, AK5, FECH, DCK, ACAA1, SUCLG2, SLC25A3, PEMT, GART, AQP9, UQCR11, GCDH, COX5B, CERK, ACSS1, DDOST, GLDC, SLC7A2, SRM, CROT, ABCC1, B3GALT4, DMGDH, DAD1, RPIA, FCSK, BCKDHB, GLA, SLC17A5, PTGIS, PCCA, PAH, SLC6A14, PDHB, ATP6V0B, NDUFA11, PGM2, UGCG, TH, RPN1, SLC2A13, RPE, AZIN2, MLYCD, ECI1, BAAT, MGAT1, RPL14, AGXT2, GUSB, SLC1A5, ISYNA1, RENBP, CYP4F2, SARDH, HSD17B7, POR, SLC7A9, LIPA, GUK1, SLC22A10, ADO, ECHS1, NME4, FLAD1, PIPOX, COX4I2, SLC19A1, NDUFB10, CMPK2, HEXA, PPAT, CTH, RFK, GPD2, NT5E, GMPS, UGDH, CEPT1, SLC35D1, C1GALT1, PRODH, SLC35A3, FTCD, HSD3B2, HMBS, ECH1, SLC3A1, HACL1, UGT1A1, ALG2, ACMSD, ENPP1, AKR1D1, B3GALNT1, HSD17B2, CYB5D1, SLC13A3, UROS, NAGA, ETHE1, ATP5PF, B3GALT5, NDUFA9, NDUFB8, ADH5, SUOX, GCNT1, NDUFV3, SLC6A8, FUT9, H6PD, FASN, FUT8, DCXR, SDHB, SDHA, MTHFD2, SLC36A1, ASNS, PCBD1, COX7C, ATP6V1F, ST3GAL5, SLC27A2, GCNT2, GALC, COX4I1, CYP8B1, CLYBL, SOAT1, MT-CO3, DPYS, NDUFA6, NDUFA7, CDIPT, HADHB, ALG1, SLC22A1, DBI, FH, GLB1, PPCS, ITPA, ATP5PD, RDH5, CYP2B6, FADS1, CHDH, GSR, SLC29A2, ANPEP, ATP5PB, GBGT1, DECR2, G6PD, SLC40A1, GRHPR, HSD11B1, COX5A, QDPR, XDH, DERA, GAMT, PISD, COASY, GNS, SDS, SLC38A5, SLC13A4, GLO1, OGDH, SLC3A2, INPP1, SLC25A11, COX6A2, SLC29A1, CAT, NADSYN1, ME1, PHYH, PNPLA4, DPAGT1, NDUFA5, SLC25A6, NMNAT1, ACLY, ACADVL, DHCR24, DHODH, ABCD2, APRT, PFAS, PYCR1, DOLPP1, MGAT3, SLC16A1, HIBADH, A4GALT, GPI, GOT2, UQCRC1, NDUFV2, SUCLG1, ADSL, UQCRC2, SLC22A7, BPNT1, FADS2, COQ7, IDH2, ALOX5, ASL, AKR1C4, SLC4A7, ETFB, B3GNT2, TALDO1, SLC6A20, TYMP, SULT1A3, ACADS, ACOX1, CAD, SLC5A5, MT-CO2, TK2, MCCC2, ST3GAL3, UPB1, B4GALT6, ATP6V1A, ARG2, SLC30A1, CPT2, NUDT5, KMO, MAN1B1, PGLS, COX6A1, SLC16A10, PC, GCSH, SLC25A26, ALG3, FUCA1, NDUFB5, SLC38A4, CYP7A1, NDUFB7, SLC10A1, ACHE, PLD2, GBE1, CS, HNMT, MT-ND4, ACAD9, HSD3B7, NME2, GCLC, HAL, SLC26A4, GCAT, CYC1, HSD17B4, AQP8, GPD1, DDC, UQCRFS1, MAN2B1, SLC7A6, UGP2, NDUFA1, NDUFA12, CHAT, UQCRH, PDHX, IDH3G, HADHA, AASS, PKLR, ASRGL1, ACSL5, ATP5ME, COX8A, AMT, NMRK1, BCAT2, NDUFS4, DHFR, MT-ND1, FUT3, SLC11A1, PPA2, AMDHD1, SLC19A3, AGMAT, MTR, NDUFB2, NEU1, MT-CYB, MPI, ATIC, FABP1, NUDT12, SGPL1, CH25H, COQ3, AADAT, NME1, COX6B1, ST3GAL2, COX6C, DLD, GGT5, DPYD, KYNU, UQCRQ, SLC5A8, CYP24A1, ATP6V0E1, KDSR, SLC38A3, ACACA, SLC25A10, ABCD3, PPOX, PCK1, BDH1, GNE, AACS, ACAA2, SLC34A3, HSD3B1, SLC5A7, AKR7A2, ATP5F1C, PTDSS1, SLC6A7, ACOT8, PKM, PSAT1, SLC6A6, MANBA, ACOT12, ACACB, CMAS, HGD, DLST, PLPBP, ABCC4, SLC27A1, CPS1, SLC15A2, ATP6V1D, ABCC5, UQCRB, OXSM, RRM2, NDUFB1, ALDH5A1, PLA2G3, ABAT, SLC13A2, LTA4H, ASS1, HEPH, GATM, GCLM, COQ6, AGA, CYP17A1, NDUFB9, PNMT, PGM3, SCD, ATP5F1D, EHHADH, DLAT, NDUFB3, SLC25A17, SLC5A1, SLC26A6, AOC3, NDUFS8, TYR, FUCA2, PRODH2, ATP5MF, ACOT2, SDHD, BCKDHA, NDUFS5, ALDH6A1, NDUFS3, MOGS, GALT, SLC6A4, ALDH9A1, MGLL, NNT, IDH3A, PFKL, LCAT, PCCB, SLCO1A2, PLD1, PTDSS2, NDUFB6, MT-ND5, ATP5MG, ABCD1, CYP1A2, IDH1, DPM1, SLC25A21, NDUFA2, COX7A1, PHGDH, KL, ENTPD4, KYAT1, GFUS, SUCLA2, IVD, CPOX, ODC1, PHOSPHO1, ALG12, CTSA, HIBCH, ABO, FPGS, MT-ND6, CPT1A, UROC1, MCEE, CYP4F3, SLC23A1, NDUFC1, SHMT1, NDUFS2, COX7B, NSF, MT-CO1, SLC6A5, SLC6A9, SPTLC2, GGH, CYP2E1, COX8C, CYBRD1, SLC35D2, ATP5F1E, COX6B2, GNPNAT1, RRM1, CP, AMDHD2, SDHC, ALDH3A2, AUH, MTHFR, CBS, SCP2, DGUOK, SLCO1B1, SLC25A20, HMGCS1, AMD1, CYP1B1, KHK, MTHFS, MT-ND4L, DPM2, PGD, TBXAS1, ACAT2, AMACR, NDUFA3, ATP10A, AOX1, TXNRD1, UROD, SLC35A2, AGL, SLC7A11, LDHD, SLC25A2, GAL3ST1, DTYMK, SLC25A16, B3GNT5, NAGK, SLCO2A1, SLC37A4, HSD11B2, NDUFS7, UQCR10, SLC1A4, B3GNT3, COX7A2L, ALG5, COX7A2, NDUFC2, SLC5A6, OPLAH, ACSL1, CLTRN, OAT, B4GALNT1, IDH3B, GSTZ1

Column: 42003_2025_8148_MOESM6_ESM.xlsx-12_Dengue_dataset_cell_type_ann-Gene_symbol
Genes (111): RPL17-C18orf32, RPS14, RPS16, RPL37A, RPS6, RPS17, RPL14, RPS15, RPL5, ZNF622, RPS13, EIF2AK3, RPS27A, EIF4G1, RPL8, RPL3, RPS2, RPL17, DDX3X, RPL3L, RPL39, RPS23, RPL13, RPL36A, RPL30, MCTS1, RPL23A, RPL21, RPS10, FXR2, UBA52, RPS3A, RPL9, RPS5, RPL6, NUFIP1, RPS29, RPL27, RPL4, RPL18A, RPL22, EIF2AK2, RPL22L1, RPL36AL, RPL7A, RPL41, RPL10, RPS11, RPS10-NUDT3, RPL10L, RPL23, RPL7L1, RPL29, HBA1, RPS28, RPS8, RPL18, RPS21, RPL24, RPS20, RACK1, RPL26L1, EIF2A, RPL12, RPLP2, RPL39L, SURF6, RPS19, RPL11, RPS4X, RPS24, RPL36A-HNRNPH2, RPS4Y2, RPLP1, MRPL1, EIF2AK4, RPL27A, RPL31, RPL37, RSL24D1, RPL15, RPS27L, RPL19, RPS15A, RPS26, RPS18, APOD, RPL38, RPL13A, RPS3, RPL28, RPL32, RPS12, PPARGC1A, RPL10A, GEMIN5, RPL26, RPS7, LARP4, RPL7, RPL34, RPS4Y1, RPL36, RPS9, RPL35A, RPSA, RPLP0, RPS25, EIF2D, RPS27, RPL35

Column: 42003_2025_8148_MOESM6_ESM.xlsx-12_Dengue_dataset_cell_type_ann-Ensembl_ID
Genes (110): RPL21, EIF4G1, RPS4Y2, RPL36A, RPS15A, RPL10, RPS19, RPL38, RPS27A, EIF2AK4, NUFIP1, EIF2D, RPL39L, RPL7A, RPL18A, RPL26, ZNF622, RPL29, UBA52, RPL18, RPL6, RPL30, RPS27, RPL12, RPS28, RPL15, RPS3, RPS17, RPL27, RPS10-NUDT3, RPS23, RPL37, RPS24, RPL24, RPL35A, RACK1, RPL23A, RPL26L1, RPS21, RPL10A, RPS4Y1, RPL35, RPL32, RPL7L1, SURF6, RPS26, RPL5, RPLP2, RPS3A, RPS18, RPS4X, RPS5, RPL36, RPS11, RPL37A, RPS9, DDX3X, RPS12, RPL10L, RPLP1, RPL19, RPL17, RPL9, RPL13A, MRPL1, RPL17-C18orf32, HBA1, RPL22, RPL39, RPL23, RPS14, RPL7, EIF2AK2, RPS6, RSL24D1, RPL27A, RPL14, RPL13, RPS29, RPS25, APOD, RPL3, EIF2AK3, RPL8, RPS13, RPL22L1, RPL4, EIF2A, RPL11, RPL36A-HNRNPH2, RPLP0, FXR2, RPS8, RPL28, RPS10, RPL3L, RPS27L, RPL36AL, LARP4, GEMIN5, RPL34, RPS7, RPL31, RPS15, RPSA, MCTS1, RPS2, RPS20, PPARGC1A, RPS16
